Paper: PMC12881579
Gene lists read by software from the paper's tables and supplementary files (Rummagene). Names were converted to human gene symbols, whatever the organism studied; row order is not kept.

Column: 41598_2026_35189_MOESM1_ESM.docx-0-Biomarker
Genes (16): CCL11 CCL2 CCL5 CXCL10 IL10 IL13 IL15 IL17A IL1RN IL2 IL4 IL5 IL6 IL7 IL9 VEGFA
